Source: Rummagene, which extracts columns of genes from supplementary tables. Genes are given as human symbols even where the study used another organism, and not in the table's order.

Genes (18): ACTA2, COL1A1, COL1A2, COL6A1, COL6A2, COL6A3, ELN, FN1, ITGA3, ITGA4, ITGA5, ITGA8, ITGAE, ITGAM, ITGAX, ITGB1, ITGB2, TGFB1
Column: 41467_2022_33800_MOESM3_ESM.xlsx-SI_Fig_2a-external_gene_name

Genes (60): AGFG2, AMOTL2, ANKRD1, ASAP1, AXL, BICC1, BIRC5, C9, CAVIN2, CCN1, CCN2, CDC20, CDKN2C, CENPF, COL4A3, CRIM1, DAB2, DDAH1, DLC1, DUSP1, DUT, ECT2, EMP2, ETV5, FGF2, FLNA, FSCN1, FSTL1, GADD45B, GAS6, GGH, GLS, HEXB, HMMR, ITGB2, ITGB5, LHFPL6, MARCKS, MDFIC, NDRG1, PDLIM2, PHGDH, PMP22, SCHIP1, SERPINE1, SGK1, SH2D4A, SHCBP1, SLIT2, STMN1, TGFB2, TGM2, THBS1, TK1, TNNT2, TNS1, TOP2A, TSPAN3, WWTR1, YAP1
Column: 41467_2022_33800_MOESM3_ESM.xlsx-SI_Fig_2b-external_gene_name

Paper: PMC9562301
